Paper: PMC4794882
Gene lists read by software from the paper's tables and supplementary files (Rummagene). Names were converted to human gene symbols, whatever the organism studied; row order is not kept.

Column: CMJ-128-3191.nxml--Primers
Caption: (β-actin) were obtained from Shanghai Sangon Company, China. The PCR primers were as follows [**Table 2**]  Primers used for RT-PCRETFαACTG2TAGLNCFL1MYL6LGALS1PPIAAPOAβ-actin
Genes (7): TAGLN, MYL6, LPA, CFL1, PPIA, ACTG2, LGALS1
